Source: Rummagene, which extracts columns of genes from supplementary tables. Genes are given as human symbols even where the study used another organism, and not in the table's order.

Genes (26): AKAP6, CASP2, CATSPERD, CBX6, FANCC, FUT5, GSTK1, HSPA4L, LRRC58, MAST2, MFSD8, MICAL3, MYLK4, NPTXR, PEX26, PICK1, PLK4, PRKG1, PTGER4, SERPINB1, SOX10, TMEM139, TRIM69, TSHR, TUBA8, WDR33
Column: 41598_2021_81932_MOESM1_ESM.docx-6-Gene
Caption: and Oula sheep (OL), and one introduced breed, the Poll Dorset (TST) (Supplementary Table **S11**)  Supplementary Information

Genes (9): LEF1, PIK3R3, POMGNT1, RAD54L, RFX3, SPAG16, TRMT11, TSPAN1, UQCRH
Column: 41598_2021_81932_MOESM1_ESM.docx-9-Gene_name
Caption: and Oula sheep (OL), and one introduced breed, the Poll Dorset (TST) (Supplementary Table **S11**)  Supplementary Information

Genes (9): CDC42BPG, CUX1, LMNTD2, LURAP1, NSUN4, PFAS, PTPN9, RANGRF, SNUPN
Column: 41598_2021_81932_MOESM1_ESM.docx-9-Gene_name_1
Caption: and Oula sheep (OL), and one introduced breed, the Poll Dorset (TST) (Supplementary Table **S11**)  Supplementary Information

Genes (8): ATG2A, CLIP1, HLTF, KRABD2, LRRC41, ODF4, PTDSS2, RPL26
Column: 41598_2021_81932_MOESM1_ESM.docx-9-Gene_name_2
Caption: and Oula sheep (OL), and one introduced breed, the Poll Dorset (TST) (Supplementary Table **S11**)  Supplementary Information

Genes (7): EHD1, FAAH, FAM20C, HRAS, LRRC56, RNH1, RSRC2
Column: 41598_2021_81932_MOESM1_ESM.docx-9-Gene_name_3
Caption: and Oula sheep (OL), and one introduced breed, the Poll Dorset (TST) (Supplementary Table **S11**)  Supplementary Information

Genes (8): KNTC1, LRRC43, MLXIP, PANK2, RCOR1, RNF24, SLC25A35, ZCCHC8
Column: 41598_2021_81932_MOESM1_ESM.docx-9-Gene_name_4
Caption: and Oula sheep (OL), and one introduced breed, the Poll Dorset (TST) (Supplementary Table **S11**)  Supplementary Information

Paper: PMC7844035
